Paper: PMC9281006
Gene lists read by software from the paper's tables and supplementary files (Rummagene). Names were converted to human gene symbols, whatever the organism studied; row order is not kept.

Column: 12920_2022_1311_MOESM1_ESM.xls-filtered_data-Proband_Ⅳ-1
Caption: WES was performed on five individuals of the family (II-4, II-5, III-**1**)  Additional file 1. Detailed whole exome filtered data
Genes (82): ANAPC1, HFE, TBX3, NTNG2, EDNRB, INF2, CYP1B1, PROS1, AIPL1, BCR, COL7A1, ALDH18A1, CTNNA1, CD320, COL9A2, LYST, TFB2M, GJB2, RECQL4, EP300, LFNG, MEGF8, HAVCR2, IRS1, CSRP3, RP1L1, LOXL2, SLC5A1, ATP8B1, PPP2R5C, TUBB4A, UNC93B1, DNAJC6, EPG5, AMPD1, KMT2C, ARID2, PRIMPOL, OCA2, FAT1, RECQL5, NOTCH3, COL11A1, HPS3, EWSR1, PRKDC, DPYD, ITGA6, NPL, EVC, SLC7A14, PAX6, MYO15A, TGFBR2, HOGA1, LDLR, CDAN1, TP63, LCA5, LRP5, PDX1, AGL, PNPLA6, CD3G, NR2E3, JAK3, PRF1, POLG, TBX2, SLX4, COL6A6, CHEK2, DDX24, FMO3, SIGLEC1, NPC1L1, DOCK6, PAH, PROC, MEFV, ACVRL1, LRRC56

Column: 12920_2022_1311_MOESM1_ESM.xls-WES_CNV-Sample
Caption: WES was performed on five individuals of the family (II-4, II-5, III-**1**)  Additional file 1. Detailed whole exome filtered data
Genes (31): ZIC1, TTN, ITGB3, NEB, CHD3, SCN1A, TWIST2, COL17A1, LIPN, MAPK8IP3, AKR1D1, AICDA, PIK3R2, COL18A1, STRC, OLR1, IMPG2, CRX, NDRG1, BCKDK, IKBKB, SORD, LPL, CLEC4M, RHOBTB2, KIF1A, RARS2, KMT2A, EBF3, MATR3, KMT2D
